Paper: PMC12337709 (part 5 of 9)
Gene lists read by software from the paper's tables and supplementary files (Rummagene). Names were converted to human gene symbols, whatever the organism studied; row order is not kept.

Column: mmc2.xlsx-Cluster_14-Unnamed_1
Genes (1102): AASS, ABCB1, ABCB8, ABCG2, ABHD17A, ABHD17B, ABI3BP, ABL1, ABLIM2, ACER3, ACKR3, ACKR5, ADAM10, ADAM12, ADAM17, ADAM23, ADAMTS1, ADAMTS15, ADAMTS9, ADARB2, ADAT1, ADCY6, ADCY9, ADD3, ADGRF5, ADGRL2, ADGRL4, ADNP, AFAP1L1, AFDN, AGRN, AHDC1, AKAP10, AKAP11, AKT3, AMOT, AMY1A, ANAPC10, ANGPTL2, ANKH, ANKIB1, ANKRD10, ANKRD13C, ANKRD26, ANKRD50, ANO3, ANPEP, ANXA6, AP3S2, AP5M1, APBB2, APLP2, APOLD1, APOOL, APP, AQP1, AQP3, ARAP3, ARHGAP10, ARHGAP17, ARHGAP18, ARHGAP21, ARHGAP26, ARHGAP28, ARHGAP29, ARHGAP31, ARHGAP40, ARHGAP42, ARHGEF12, ARHGEF7, ARHGEF9, ARL1, ARL13B, ARL15, ARL5B, ARL6IP4, ARMC1, ARVCF, ASAP1, ASXL3, ATOSA, ATP11C, ATP1A1, ATP2C1, ATP9B, ATRX, AUTS2, AVEN, BANP, BAZ2B, BCL2L10, BCL6, BCL9, BCLAF1, BCR, BEND5, BICD1, BICRAL, BIN1, BMAL1, BMP2, BMPR2, BOD1L1, BPTF, BRD3, BRD9, BRF1, BRI3BP, BSG, BTBD6, BTBD7, C5orf24, CA4, CA8, CAB39, CABIN1, CACNA2D1, CADM3, CADPS2, CALCRL, CALD1, CALM2, CAMSAP2, CAMTA1, CANX, CAPN15, CARHSP1, CARMIL1, CASKIN2, CASP6, CASTOR2, CAT, CAVIN1, CBX1, CCDC134, CCDC50, CCDC80, CCDC85A, CCDC85C, CCDC88A, CCDC91, CCM2L, CCN1, CCN2, CCND1, CCNI, CCNT2, CCSER1, CD248, CD2AP, CD36, CD59, CD81, CD9, CD99, CDC14A, CDC42BPA, CDC42BPB, CDC42EP1, CDC50A, CDH10, CDH5, CDIN1, CDK13, CDK17, CDK2AP1, CDKL5, CEP162, CEP290, CFD, CFL2, CGNL1, CHCHD10, CHD6, CHIC1, CHRD, CHRM3, CHST14, CHST15, CILK1, CKAP4, CLASP1, CLIC4, CLIC5, CLSTN1, CLTCL1, CMKLR2, CMTM8, CNN3, CNOT6, CNTNAP2, COBL, COL12A1, COL4A1, COL4A2, COPS9, COX10, COXFA4, CPEB4, CPED1, CPNE4, CRACD, CRADD, CREBBP, CRELD2, CRIM1, CRIP2, CRY2, CRYZL1, CSMD3, CSRP1, CTBP1, CTBP2, CTDSPL, CTDSPL2, CTNNA1, CTNNAL1, CTNNB1, CTNND1, CTNND2, CTTN, CTTNBP2, CTTNBP2NL, CWF19L2, CXCL12, CXXC5, CYTH3, DAAM1, DAAM2, DAB2IP, DACH1, DAG1, DCBLD1, DCUN1D4, DDX11, DDX42, DENND2A, DES, DHRS3, DHX15, DHX37, DIP2C, DLC1, DLG5, DLGAP4, DLL1, DLL4, DNAAF9, DNAJB4, DNM3, DNMT3A, DOCK1, DOCK9, DPH6, DPY19L4, DPYSL2, DSE, DST, DUSP6, DYNC1H1, DYNC1LI2, DYSF, EBF1, ECE1, ECPAS, ECSCR, EDF1, EDIL3, EDNRB, EEA1, EEIG1, EFNA5, EFNB1, EFNB2, EFR3A, EGFL7, EGFLAM, EGFR, EHD2, EHD3, EIF3A, EIF3I, ELAVL1, ELAVL4, ELK3, ELOVL7, ELP4, EMCN, EMID1, EML1, EML4, EMP2, ENAH, ENG, EOGT, EPAS1, EPB41L3, EPHB1, ERC1, ERG, ERI3, ERICH1, ERLIN2, ESRRG, ETS1, EVI5, EXOC4, EXOC5, EXOC6B, EXT2, FAM110D, FAM135A, FAM168A, FAM171A1, FAM219A, FAM32A, FAM43A, FAM53A, FAM53B, FAR2, FARP1, FAT4, FBXL7, FERMT2, FGD5, FGD6, FGF2, FGFRL1, FGGY, FGR, FHOD3, FIGN, FILIP1L, FKBP1A, FKBP5, FKBP9, FLI1, FLRT2, FLT1, FLT4, FMC1, FNBP1L, FNIP2, FOXO1, FOXP1, FOXP4, FRA10AC1, FRMD4A, FRMD4B, FRZB, FSCN1, FSTL1, FUBP1, FYCO1, FZD1, FZD4, GAB1, GADD45A, GALNT18, GALNT7, GARNL3, GARRE1, GATA2, GATA5, GCC2, GFOD1, GJA1, GJA4, GLG1, GLI3, GLUD2, GNA11, GNA12, GNAL, GNAQ, GNB4, GNG11, GOLGB1, GOLIM4, GPALPP1, GPBP1L1, GPC4, GPHN, GPR63, GPX3, GREB1L, GRIA3, GRIN2A, GUCY1B1, GULP1, GYPC, H3-5, HDAC2, HDGFL3, HECTD2, HECW2, HEG1, HERC2, HES4, HHEX, HIC2, HIGD2A, HIP1, HLCS, HMBOX1, HMG20A, HMGA2, HMGB1, HMGB3, HMGXB4, HNRNPAB, HNRNPDL, HNRNPH3, HNRNPU, HOXA4, HOXA5, HOXA6, HOXA7, HOXB4, HOXB7, HS2ST1, HS3ST1, HS6ST1, HSD17B12, HSPB8, HSPG2, HTD2, ID1, ID2, ID3, IFT54, IFT56, IGF1R, IGF2, IGFBP3, IGFBP5, IGFBP7, IKBKB, IL17RC, IL1R1, IL6ST, INPP4A, INPP4B, INPP5A, INTS2, IPO11, IQSEC1, ISCA1, ITFG1, ITGA1, ITGA2, ITGA8, ITGA9, ITGB1, ITIH5, ITM2B, ITPRIP, ITSN2, JAG2, JAKMIP1, JCAD, JUP, KALRN, KANK1, KANK3, KANK4, KARS1, KAT6A, KAT6B, KCNA1, KCNB2, KCNQ1, KDM3B, KDR, KIAA0513, KIF1B, KIF26A, KIF5B, KLF12, KLF2, KLF3, KLF4, KLHL4, KRAS, LAMA5, LAMC1, LARGE1, LARP1, LARS2, LATS2, LBH, LCK, LCORL, LDB2, LDLRAD3, LHFPL2, LHFPL5, LIFR, LIMA1, LMBR1, LMO2, LPAR6, LPGAT1, LRATD2, LRCH1, LRFN5, LRP6, LRRC8C, LTA4H, LTBP1, LUC7L, LUC7L3, LUZP1, LY6E, LYVE1, MACF1, MAF, MAGI1, MAGI2, MAML2, MAML3, MAN1B1, MAN1C1, MAP3K4, MAP4K4, MAPK11, MAPK12, MAPK8, MAPK8IP3, MAPKAPK3, MARCKSL1, MAST4, MBNL2, MBOAT2, MCAM, MCTP2, MCU, MDFIC, ME1, MECOM, MED13L, MEF2C, MEIS1, MEIS2, MGAT3, MGAT4B, MGAT5B, MGMT, MIA3, MICAL3, MICU3, MID1, MID2, MLF1, MLLT1, MLLT3, MMP16, MMRN2, MOB2, MORF4L2, MPDZ, MPHOSPH8, MPPED1, MPRIP, MRAS, MRC1, MRPS14, MRPS31, MRTFB, MSANTD4, MSL3, MSRB3, MT-CO2, MT-CYB, MT-ND2, MT-ND3, MT-ND4, MT-ND4L, MT-ND5, MT-ND6, MT4, MTA3, MTCL1, MTMR10, MTMR2, MTMR8, MTR, MTUS1, MYCBP2, MYCT1, MYH10, MYL12B, MYLK, MYO1B, MYO1C, MYO1D, MYO6, MYO7A, MYO9A, MYZAP, NAA16, NAALAD2, NAP1L1, NAP1L4, NBEA, NBEAL1, NBR1, NCKAP1, NCKAP5, NCOA5, NDFIP2, NDUFA8, NDUFB4, NEBL, NECTIN1, NECTIN3, NELL2, NFAT5, NFATC1, NFIA, NFIB, NFIC, NFYA, NGLY1, NHERF2, NHLRC2, NHS, NHSL1, NID2, NKTR, NKX2-3, NOS3, NOTCH1, NOVA1, NOX3, NPAS2, NPC1, NPDC1, NPHP3, NR2F1, NR2F2, NR2F6, NR3C2, NR5A1, NR5A2, NRARP, NRIP1, NSD1, NSD2, NT5DC1, NTAN1, NTN3, NTN4, NTNG1, NUCB2, NUCKS1, NUMB, NXN, OGT, OIT3, OLFML2A, OSBPL5, OSBPL8, OSMR, PA2G4, PAFAH1B1, PALD1, PALLD, PALM2AKAP2, PALMD, PAM, PAN3, PARD3, PARD3B, PARVA, PARVB, PBX1, PCBP4, PCDH19, PCDH7, PCDHA6, PCDHGC3, PCGF3, PCM1, PCNT, PDAP1, PDE10A, PDE1C, PDIA3, PDIA4, PDIA5, PDLIM1, PDS5B, PEAK1, PEBP4, PECAM1, PFDN4, PGM5, PGRMC1, PGRMC2, PHACTR2, PHC2, PHF14, PHF3, PHLDA2, PHLDB2, PHLPP1, PI4K2B, PIEZO2, PIK3CA, PIK3R3, PINX1, PKD1, PKIB, PKN3, PKP4, PLAGL1, PLAT, PLCB1, PLCB4, PLCL2, PLEKHA5, PLEKHG1, PLEKHG4, PLK2, PLPP2, PLPP3, PLPPR5, PLS3, PLVAP, PLXNB2, PLXND1, PMP22, PNISR, PODXL, POLE2, PPFIA1, PPFIBP1, PPFIBP2, PPM1E, PPM1F, PPP1CB, PPP2R2B, PPP2R5A, PPP4R1, PRDM2, PREX2, PRICKLE1, PRKAR1B, PRKAR2A, PRKCE, PRKD1, PROS1, PROSER2, PROX1, PRPF6, PRR16, PRRG1, PRSS35, PSMB7, PTBP1, PTDSS2, PTK2, PTMA, PTPN12, PTPN14, PTPN21, PTPRB, PTPRG, PTPRK, PTPRM, PUM2, PXDN, RAB11B, RAB11FIP3, RAB12, RAB28, RAB2A, RAB6A, RABGGTB, RABL6, RAD23B, RAI14, RAI2, RALA, RALB, RALGAPA1, RALGAPA2, RAMP2, RAMP3, RAPGEF3, RAPGEF5, RAPH1, RARRES1, RARRES2, RASA4B, RASAL2, RASGRP3, RASSF3, RASSF8, RAVER2, RBFOX2, RBM10, RBM23, RBM26, RBM3, RBM34, RBMS1, RBMS3, RBMXL1, RCBTB2, RECK, REEP1, RELN, REPS2, REV3L, RFX3, RGL1, RGS12, RGS3, RHOA, RHOJ, RILPL1, RIPOR1, RNF150, RNF152, RNF24, RNF38, RNF7, RNPC3, ROBO1, ROBO2, ROCK2, ROMO1, ROR2, RORA, RPN1, RPRD1A, RPS6KC1, RRN3, RSRP1, RTF1, RTN4, RUNX1T1, S1PR1, SASH1, SCAP, SCARF1, SCCPDH, SDC1, SDC3, SDCBP, SDCBP2, SDK1, SEC14L1, SECISBP2, SELENOM, SEMA3A, SEMA3F, SEMA6A, SEMA6D, SENP6, SEPTIN9, SERBP1, SERPINH1, SET, SETD3, SF3B5, SFPQ, SFSWAP, SH3BP4, SH3D19, SH3GLB1, SH3PXD2A, SH3RF3, SH3TC1, SHANK3, SHC1, SHE, SHISA9, SHROOM2, SLC16A7, SLC16A9, SLC24A3, SLC30A4, SLC35A1, SLC39A10, SLC39A13, SLC45A1, SLCO2A1, SLIT2, SLMAP, SMAD1, SMAD3, SMAD5, SMAD6, SMIM7, SMS, SNAP23, SNCAIP, SNRK, SNRPF, SNX4, SNX5, SOCS2, SORBS2, SOX17, SOX18, SOX4, SPARC, SPECC1L, SPIN1, SPNS2, SPRED1, SPRED2, SPRY2, SPTAN1, SPTBN1, SPTLC2, SRGAP1, SRP9, SRPK2, SRSF1, SRSF11, SRSF3, SRSF5, SSBP2, SSBP3, SSBP4, ST3GAL1, ST6GALNAC3, ST7L, ST8SIA1, STAB1, STAB2, STAG1, STARD13, STAU2, STON2, STOX2, STRN3, STS, STXBP5L, SUGCT, SULF1, SULF2, SUMO2, SUSD6, SYN3, SYNE2, SYNPO, SYT1, TACC2, TAF1, TAL1, TANC1, TAX1BP3, TBC1D13, TBC1D30, TBC1D4, TBCD, TBL1X, TBX3, TCF3, TCF7L2, TCN2, TDRD3, TDRP, TEAD1, TEAD4, TEK, TENM2, TENT4B, TET1, TFPI2, TGFBR3, TGM2, THBS1, THRAP3, THSD7A, TIAL1, TIE1, TIMP3, TINAGL1, TJP1, TJP2, TLE3, TLK1, TLL1, TLNRD1, TM6SF1, TM9SF3, TMCC3, TMED7, TMEM178B, TMEM204, TMEM245, TMOD3, TMTC1, TMTC3, TMX4, TNFAIP1, TNFRSF1B, TNFSF10, TNRC18, TNRC6A, TNS1, TNS3, TOB1, TOP2B, TPD52L2, TPK1, TPM1, TPR, TRAF3IP2, TRIB2, TRIM8, TRIO, TRMT1L, TRPC6, TRPM3, TSC22D1, TSHZ1, TSHZ2, TSPAN13, TSPAN3, TSPAN4, TSPAN5, TTC28, TTLL7, TUBA1A, TULP4, U2SURP, UACA, UAP1L1, UBE2E3, UBE3A, UBE4B, UBP1, UBR1, UBR3, UBTF, ULK2, UNC13C, UNC5C, USHBP1, USP1, USP20, USP54, UXS1, VAPA, VAPB, VAV2, VCAM1, VEGFC, VEZF1, VEZT, VPS13D, VPS36, VWF, WASF2, WASL, WTIP, WWC2, WWC3, WWOX, WWTR1, XK, XKR4, XKR6, XRCC5, XXYLT1, YAP1, YES1, YLPM1, YTHDC1, YWHAE, ZBTB10, ZBTB20, ZBTB32, ZC2HC1A, ZC3H13, ZC4H2, ZCCHC24, ZDHHC8, ZFYVE9, ZHX1, ZHX2, ZMIZ1, ZMYM4, ZMYND11, ZMYND8, ZNF366, ZNF423, ZNF462, ZNF521, ZNF608, ZNF618, ZNF704, ZNRF1, ZRANB2, ZSWIM5

Column: mmc2.xlsx-Cluster_15-Unnamed_1
Genes (1617): AASS, ABCB8, ABCC4, ABCD3, ABHD1, ABLIM1, ACAA2, ACAD9, ACADL, ACADSB, ACKR3, ACKR4, ACOT13, ACTG1, ACTN4, ACTR1A, ACVR2A, ACYP1, ADAM23, ADAMTS1, ADAMTS2, ADAMTS5, ADAMTSL1, ADD1, ADD3, ADGRD1, ADGRL2, ADGRL3, ADI1, ADNP, AEBP1, AFAP1, AFDN, AGA, AGMO, AGPAT3, AGRN, AGTR2, AHI1, AIDA, AIG1, AIMP1, AK3, AKAP12, AKR1B10, AKR1D1, AKR1E2, ALAD, ALDH1A1, ALDH1A3, ALDH2, ALDH4A1, ALDH6A1, ALDH9A1, ALS2, AMD1, AMN1, AMOTL2, ANGPTL2, ANK2, ANKRD13D, ANKRD39, ANKS6, ANO10, ANPEP, ANTKMT, ANXA1, ANXA11, ANXA2, ANXA5, ANXA7, AOX1, AP1S1, AP1S3, AP3S2, APBB2, APMAP, APOA1, APOBEC2, APP, AQP1, AQP5, AR, ARHGAP21, ARHGAP28, ARHGAP39, ARHGAP42, ARHGAP5, ARHGEF10, ARHGEF12, ARHGEF26, ARHGEF9, ARL1, ARL3, ARL5B, ARPC1A, ARPP19, ARSI, ARSJ, AS3MT, ASAP3, ATAD2, ATL2, ATN1, ATOH8, ATP1A1, ATP5F1C, ATP5F1D, ATP5F1E, ATP5MC1, ATP5ME, ATP5MF, ATP5MG, ATP5MJ, ATP5MK, ATP5PD, ATP5PF, ATP5PO, ATP6V0E1, ATRNL1, ATXN3, AUH, AUTS2, AVPI1, B3GALNT2, B4GALT5, BABAM1, BAIAP2, BARX1, BBIP1, BBS9, BCAR1, BCKDHB, BCL2L1, BCL2L13, BCL2L15, BCL9, BCL9L, BCLAF3, BCO1, BCR, BDKRB1, BDNF, BICC1, BLCAP, BLMH, BLOC1S1, BMERB1, BMP2, BMP7, BMPR1A, BNC1, BNC2, BOC, BOLA3, BPGM, BRCA2, BRD9, BRINP3, BSG, BTD, BTF3, BTG1, BUD31, BZW1, C12orf57, C1D, C1QBP, C1QTNF6, C1R, C1S, C22orf39, C5orf24, C7, C8G, CA5B, CAB39L, CACHD1, CACNA2D1, CACNA2D3, CALD1, CALM1, CALM2, CAMSAP1, CAMSAP2, CAMTA1, CAPG, CASP7, CAST, CASTOR2, CAT, CAV1, CAV2, CAVIN1, CBX1, CBX3, CCDC149, CCDC170, CCDC186, CCDC3, CCDC80, CCDC85C, CCDC91, CCN1, CCN2, CCND2, CCNG1, CD151, CD2AP, CD36, CD59, CD63, CD81, CD9, CD99, CD99L2, CDC26, CDC34, CDC42BPA, CDC42BPB, CDC42EP1, CDC42EP3, CDH13, CDH6, CDH7, CDIN1, CDK2AP1, CDKL2, CDKL5, CDKN1C, CDON, CDV3, CEBPB, CEBPZOS, CEP162, CEP290, CEP89, CETN1, CETN2, CFD, CFL2, CFTR, CGNL1, CHAC1, CHCHD1, CHCHD10, CHD5, CHL1, CHMP3, CHMP4C, CHPT1, CHRD, CHRM2, CHURC1, CIBAR1, CISD1, CISD3, CITED2, CLBA1, CLDN1, CLDN2, CLDND1, CLIC3, CLIC4, CLIC5, CLIP2, CLN6, CMC1, CMKLR2, CNBP, CNIH4, CNKSR2, CNN3, CNOT12, CNOT6, CNOT7, CNP, CNPY3, CNTF, CNTNAP2, COA3, COBL, COBLL1, COL12A1, COL14A1, COL18A1, COL1A1, COL1A2, COL3A1, COL4A1, COL4A2, COL4A5, COL4A6, COL5A1, COL6A1, COL6A2, COL8A1, COLEC10, COLGALT1, COMMD2, COMMD3, COMMD4, COMMD5, COMMD7, COPS7A, COQ4, CORIN, COX14, COX17, COX6A1, COX6C, COX7C, COXFA4, CP, CPD, CPE, CPNE3, CPZ, CRB2, CRBN, CREBRF, CRIM1, CRIP1, CRIP2, CRPPA, CRY1, CRYBG1, CSDE1, CST3, CSTB, CTBP1, CTBP2, CTBS, CTDSP1, CTDSPL, CTNNA2, CTSA, CTSK, CTTN, CXXC5, CYB561D2, CYBRD1, CYP2D6, CYTL1, DAAM1, DAAM2, DAB2IP, DACT2, DAD1, DAG1, DAP, DBI, DBNDD2, DCBLD2, DCN, DCTN2, DCTN3, DCTN5, DCTN6, DDA1, DDIT4, DDOST, DDR1, DDX1, DDX59, DECR1, DELE1, DENND2A, DEPTOR, DHRS4, DHRSX, DHX37, DIP2C, DISP1, DLC1, DLD, DLG5, DMD, DNAJB4, DNAJC19, DNMBP, DOCK1, DOCK9, DOHH, DOK6, DOK7, DPEP2, DPY19L1, DRAM2, DSG2, DST, DTD2, DTNA, DUSP23, DUSP8, DVL1, DYNC2H1, DYNLL2, DYNLRB1, DYNLT3, DYRK3, ECE2, ECH1, ECHS1, ECI1, EDARADD, EDF1, EEF1A1, EEF1B2, EEF1D, EEF1G, EEF2, EFEMP1, EFNA5, EFNB1, EGFR, EGR1, EHD2, EHD3, EIF1, EIF1AX, EIF2AK4, EIF2B2, EIF3D, EIF3E, EIF3F, EIF3G, EIF3H, EIF3I, EIF3J, EIF3K, EIF3M, EIF4A2, EIF4A3, EIF4B, EIF4E3, EIF4EBP1, EIF5, EIF5A2, ELF3, ELN, ELOB, ELOVL7, EMB, EML1, EMP2, ENOX1, ENPP2, ENSA, ENY2, EPAS1, EPB41, EPB41L4A, EPB41L5, EPHA5, EPHB3, EPHB6, EPHX2, EPRS1, EPS8L2, ERAP1, ERC1, ERGIC3, ERLIN1, ERLIN2, ESD, ESR1, ESR2, ESYT1, ETFDH, EVA1C, EVC, EVC2, FAHD2A, FAM110C, FAM120B, FAM133B, FAM168A, FAM171A1, FAM177A1, FAM180B, FAM181B, FAM204A, FAM32A, FAM3C, FAM43A, FAM89A, FANCD2, FAR2, FARP2, FARSA, FAT1, FBXL7, FBXO32, FBXO34, FBXO42, FDX2, FEM1A, FERMT2, FGF1, FGF12, FGF18, FGF9, FGFR1, FGFR2, FGFRL1, FHIP1A, FILIP1, FKBP1A, FKBP3, FKBP5, FLNB, FLRT2, FLRT3, FMC1, FMN1, FMO3, FMR1, FNBP1L, FOLH1, FOXP2, FRA10AC1, FRMD1, FRMD4B, FRRS1, FRY, FST, FSTL1, FTL, FUBP3, FXYD6, FYCO1, FZD1, FZD4, G2E3, GABARAPL1, GABARAPL2, GABRG3, GADD45A, GALNT15, GALNT18, GALR2, GAPVD1, GAS1, GAS6, GATA5, GATA6, GATB, GCAT, GCDH, GDA, GEM, GFPT2, GHITM, GHR, GIPC2, GJA1, GJB5, GJC2, GKAP1, GLI2, GLI3, GLIPR2, GLO1, GLOD4, GLRX, GLRX5, GLUL, GNA11, GNAI1, GNG11, GNG12, GOLIM4, GOSR1, GOT2, GPATCH11, GPC1, GPC4, GPD1L, GPHN, GPR161, GPX1, GPX3, GPX4, GRAMD2B, GRIP1, GSR, GSTM2, GSTM3, GSTZ1, GTF2E2, GUCY1B1, GULP1, GXYLT2, GYPC, GZF1, H1-10, H3-5, HACD2, HACD3, HACL2, HADHA, HADHB, HAND2, HAUS2, HDAC4, HDDC2, HDGFL3, HELZ2, HEPH, HIBCH, HID1, HIGD2A, HIKESHI, HLCS, HLF, HMGN1, HMGXB4, HNRNPA1, HNRNPLL, HOXA5, HOXA7, HOXB2, HOXB3, HOXB4, HOXB5, HOXB6, HOXB7, HPGDS, HPX, HS1BP3, HS3ST6, HS6ST3, HSBP1, HSCB, HSDL2, HSPA12A, HSPB1, HSPB2, HSPB8, HSPE1, HTR2A, HYPK, ID4, IER3IP1, IFI6, IFITM5, IFT20, IFT54, IFT57, IFT81, IGFBP2, IGFBP3, IGFBP4, IGFBP5, IGFBP7, IL11RA, IL13RA1, IL17RC, IL6ST, IMMP2L, INF2, IRF1, IRS1, ISCU, ITGA1, ITGA3, ITGA6, ITGA8, ITGB4, ITIH5, ITM2A, ITM2B, ITSN2, JADE3, JAM3, JCAD, JMJD8, JUN, JUP, KANK3, KAT6B, KCNE2, KCNQ5, KCTD1, KGD4, KIAA0825, KIAA1549, KIF1B, KIF21A, KIF26A, KIF5B, KIFAP3, KIRREL1, KITLG, KLF15, KLF4, KLF5, KLF9, KLHDC3, KLHL7, KRAS, KRT13, KRT14, KRT18, KRT24, KRT7, LAMA4, LAMB1, LAMC1, LAMTOR2, LANCL1, LAP3, LARGE1, LARP1B, LATS2, LBH, LDB3, LDHB, LEMD2, LGI1, LGR4, LHCGR, LIFR, LIMA1, LIMCH1, LIMD1, LMAN2, LMCD1, LMNB2, LMO4, LMO7, LONRF3, LOX, LOXL1, LOXL2, LPAR1, LPAR2, LPL, LRATD2, LRIG1, LRIG3, LRP6, LRPAP1, LRRN4, LSM10, LY6E, LZTFL1, MAEA, MAF, MAFA, MAFK, MAGI1, MAGI2, MAGOH, MAGT1, MAK16, MALL, MAP1LC3A, MAP2, MAP9, MAPK12, MAPK9, MAPKAPK2, MATN2, MBNL2, MBTPS1, MCAM, MCCC2, MCFD2, MCRIP2, MEA1, MED13L, MED29, MED9, MEIS1, MEIS2, MET, METTL24, METTL27, MFGE8, MGLL, MGST3, MIA3, MICAL2, MICAL3, MICALL2, MICU2, MIF, MIMS1, MINDY1, MIPOL1, MLF1, MMP2, MOCS1, MOCS2, MOSPD1, MPDZ, MPP3, MPRIP, MRPL12, MRPL13, MRPL14, MRPL19, MRPL2, MRPL20, MRPL21, MRPL24, MRPL33, MRPL35, MRPL41, MRPL51, MRPL54, MRPL57, MRPS11, MRPS12, MRPS15, MRPS21, MRPS33, MRPS34, MT-ATP6, MT-ATP8, MT-CO2, MT-CO3, MT-CYB, MT-ND1, MT-ND2, MT-ND3, MT-ND4, MT-ND4L, MT-ND5, MT-ND6, MT3, MT4, MTA3, MTCH2, MTIF2, MTRFR, MTURN, MTUS1, MUSTN1, MVD, MXRA8, MYBBP1A, MYD88, MYH10, MYL6, MYL9, MYO1B, MYO1C, MYO1D, MYO6, MYO7A, MYOC, MYRF, MYZAP, NAA20, NAALADL2, NAB1, NAF1, NANOS1, NAP1L1, NAPEPLD, NAPG, NARS1, NATD1, NAV2, NAXE, NBEA, NBL1, NBR1, NCAM2, NCKAP1, NDRG3, NDUFA1, NDUFA10, NDUFA12, NDUFA13, NDUFA2, NDUFA6, NDUFA8, NDUFAB1, NDUFAF8, NDUFB10, NDUFB2, NDUFB3, NDUFB4, NDUFB5, NDUFB6, NDUFB8, NDUFB9, NDUFC2, NDUFS4, NDUFS5, NDUFS6, NDUFS7, NDUFV1, NDUFV2, NDUFV3, NEBL, NECTIN3, NEDD8, NEK1, NEK7, NELFE, NEMF, NENF, NEO1, NFATC1, NFATC2, NFE2L1, NFIA, NFIB, NFIC, NFIL3, NFIX, NFS1, NFXL1, NHERF2, NHS, NHSL1, NHSL3, NICN1, NIN, NIP7, NKAIN2, NKAIN4, NKAPL, NKIRAS2, NKTR, NME2, NMRK2, NOA1, NOVA1, NPAS2, NPAS3, NPM1, NQO1, NR0B1, NR2C2, NR2C2AP, NR2F1, NR2F2, NR3C2, NREP, NSA2, NSUN3, NT5C1B, NTM, NTMT1, NTNG1, NTSR1, NUB1, NUBPL, NUCB2, NUCKS1, NUDT5, NUDT8, NWD2, NXN, OAT, OAZ2, OCA2, OLFML2A, ORMDL2, OSBPL5, OSBPL6, OSMR, OSR1, OSTN, OXCT1, P2RY2, P3H3, P4HA2, P4HB, PABIR2, PABIR3, PAICS, PAIP1, PALLD, PALM2AKAP2, PALMD, PALS2, PAM, PANX1, PAPSS2, PARD3, PARD3B, PARD6B, PARK7, PARP1, PARP4, PARVA, PATJ, PAWR, PBX1, PCBD2, PCBP4, PCDH11X, PCDH19, PCM1, PDAP1, PDCD4, PDE3A, PDE5A, PDE7B, PDGFA, PDGFC, PDHA2, PDHB, PDIA5, PDK1, PDLIM1, PDLIM4, PDP1, PDPN, PDXK, PDZD2, PEAK1, PEBP1, PEBP4, PEF1, PER2, PFDN1, PFDN2, PFDN4, PFDN5, PFDN6, PGAP2, PGR, PGRMC1, PGRMC2, PHAX, PHB1, PHKG1, PHLDB2, PHYH, PIEZO1, PIGBOS1, PIGX, PIK3CA, PIK3IP1, PINK1, PIP5K1B, PITPNB, PKD1, PKD2, PKP4, PLA2G12A, PLAT, PLBD2, PLCB4, PLCD1, PLCL2, PLD1, PLD5, PLEK2, PLEKHA5, PLEKHA7, PLEKHF1, PLEKHG4, PLEKHH2, PLIN4, PLP2, PLPP2, PLPP3, PLS3, PLSCR1, PLXDC2, PMP22, PNPLA2, PNPLA3, PNPLA8, PODXL, POGLUT2, POGLUT3, POLD4, POLDIP3, POLR2I, POLR2L, POMP, POSTN, PPA2, PPDPF, PPFIBP2, PPIA, PPIC, PPIP5K2, PPL, PPME1, PPP1R12B, PPP1R1B, PPP1R7, PPP2R3A, PPTC7, PRDX3, PRICKLE1, PRKAR1A, PRKCZ, PRKD1, PRKG1, PRLR, PRMT1, PRMT5, PROS1, PRPF6, PRR16, PRRG1, PRUNE1, PSMB3, PSMB4, PSMB5, PSMG4, PTBP3, PTDSS2, PTGER3, PTGES3, PTGES3L, PTK7, PTN, PTPN11, PTPN13, PTPN14, PTPN21, PTPRD, PTPRF, PTPRG, PTPRK, PTPRM, PUM3, PXDN, QDPR, RAB11B, RAB11FIP1, RAB11FIP2, RAB23, RAB30, RAB34, RAB4A, RAB5B, RACK1, RAD23A, RAD50, RAD51AP1, RAI14, RALA, RALBP1, RALGPS1, RALGPS2, RARRES1, RARRES2, RASD1, RASL11A, RASSF6, RASSF8, RBFA, RBFOX2, RBM33, RBMS3, RBPMS, RCN1, RDM1, RECK, REEP3, REEP5, REPS2, RERG, REST, RETREG1, RETSAT, RFC1, RFX3, RGL1, RGS12, RGS6, RHOA, RHOBTB2, RHOU, RHPN2, RIDA, RIPOR1, RIPOR3, RMDN1, RNASEK, RND3, RNF13, RNF215, RNF7, ROBO1, ROMO1, ROR1, ROR2, RORA, RPIA, RPL10A, RPL11, RPL12, RPL13, RPL14, RPL15, RPL17, RPL18A, RPL19, RPL21, RPL22, RPL22L1, RPL23, RPL24, RPL26L1, RPL27, RPL27A, RPL29, RPL3, RPL30, RPL31, RPL32, RPL34, RPL35, RPL35A, RPL36, RPL36AL, RPL37, RPL37A, RPL38, RPL39L, RPL4, RPL5, RPL6, RPL7, RPL7A, RPL8, RPL9, RPLP0, RPLP1, RPLP2, RPN1, RPRD1A, RPS10, RPS11, RPS12, RPS13, RPS14, RPS15, RPS15A, RPS16, RPS17, RPS2, RPS20, RPS21, RPS23, RPS24, RPS26, RPS27A, RPS28, RPS29, RPS3, RPS3A, RPS4Y1, RPS6, RPS6KA1, RPS7, RPS8, RPSA2, RSPO1, RSPO3, RSU1, RTCA, RTN4, RUNX1T1, RUSC2, RWDD3, S100A10, S100A11, S100A6, SACK1H, SAMD12, SAMD4A, SAMHD1, SAV1, SAYSD1, SBDS, SCARA5, SCCPDH, SCOC, SCP2, SDC2, SDC3, SDCBP2, SDF2, SDHC, SDHD, SEC62, SELENBP1, SELENOF, SELENON, SELENOW, SEMA3C, SEMA3D, SEMA5A, SEMA5B, SEMA7A, SEPTIN7, SERBP1, SERF1B, SERF2, SERINC1, SERINC3, SERP1, SERPINB5, SERPINB6, SERPINE2, SERPINF2, SERPING1, SERPINH1, SERPINI1, SESN2, SETX, SF3A3, SF3B5, SFRP1, SFT2D2, SGCB, SGCD, SGCE, SGTA, SH2D4A, SH3BGRL3, SH3BP4, SH3D19, SH3GL1, SH3GLB2, SH3RF1, SHISA4, SHISA9, SHKBP1, SHROOM2, SIPA1L1, SIRT1, SIRT6, SKA2, SKP1, SLC15A1, SLC16A10, SLC25A21, SLC25A29, SLC37A4, SLC38A10, SLC39A13, SLC4A4, SLC66A3, SLC7A2, SLC9D1, SLCO1B1, SLCO2A1, SLF1, SLIRP, SLIT2, SLITRK2, SLMAP, SMAD1, SMAD5, SMARCD2, SMARCD3, SMIM19, SMIM5, SMO, SMOC2, SMPDL3A, SNRNP25, SNRPB2, SNRPD2, SNRPE, SNRPF, SNX12, SNX17, SNX21, SNX3, SNX30, SNX33, SNX4, SNX7, SOBP, SOCS3, SOCS4, SOD1, SOD2, SOD3, SORCS2, SOX11, SOX5, SOX6, SPAG6, SPARC, SPCS1, SPG7, SPIN1, SPNS2, SPON1, SPON2, SPRY1, SPTAN1, SPTBN1, SRA1, SRI, SRSF3, SRSF5, SSBP2, SSBP4, SSPN, ST3GAL1, ST3GAL3, ST6GALNAC3, ST8SIA2, STARD13, STEAP2, STMP1, STON1, STRN, STS, STX19, STXBP3, STXBP6, SUGCT, SULT1B1, SUMO2, SUN1, SVBP, SVIP, SYAP1, SYBU, SYNDIG1, SYNE2, SYNGR1, SYNJ2, SYNM, SYTL2, TACC2, TANC1, TAPBP, TAX1BP3, TBC1D32, TBCA, TBX2, TCOF1, TCP11X2, TCTN2, TCTN3, TEAD1, TEAD3, TEAD4, TENM4, TES, TET1, TFAM, TFDP2, TFPI2, TGFB2, TGFB3, TGFBI, TGM2, TGM4, THOC7, THSD4, THSD7A, THY1, THYN1, TIMCC, TIMM10, TIMM13, TIMM21, TIMP3, TIPARP, TIPE3, TJP1, TJP2, TLCD1, TLE5, TLNRD1, TM2D2, TM4SF4, TMBIM1, TMCO1, TMED7, TMEM109, TMEM132B, TMEM138, TMEM141, TMEM14C, TMEM208, TMEM237, TMEM242, TMEM50A, TMEM59, TMEM64, TMEM65, TMEM98, TMT1A, TMTC1, TMTC3, TMUB1, TNFAIP1, TNFAIP8, TNFSF10, TNRC18, TNS1, TNS3, TOB2, TOGARAM1, TOMM22, TOMM40L, TOMM5, TOMM6, TOMM7, TOR1AIP2, TPBG, TPK1, TPPP, TPPP3, TPR, TPRG1L, TPT1, TRAPPC3, TRAPPC4, TRIM25, TSHZ2, TSHZ3, TSNARE1, TSPAN3, TSPAN6, TST, TTC21B, TTLL12, TTLL13, TUBA1A, TUBAL3, TUBB6, TUFT1, TULP4, TVP23A, TWF1, TWSG1, TXN, TXNDC12, UBA52, UBB, UBE2E3, UBL5, UNC5B, UPF3B, UQCC5, UQCR10, UQCR11, UQCRFS1, UQCRHL, URM1, USP12, USP53, USP54, VAMP3, VAPB, VASN, VAV2, VDAC2, VGLL3, VIM, VIPR1, VIT, VMA12, VPS16, VPS26B, VPS26C, VPS33A, VPS37D, VTN, WASL, WDR35, WDR44, WLS, WNT2B, WNT5A, WSB2, WT1, WTIP, WWC1, WWC2, WWC3, WWOX, WWTR1, XKR4, XRCC5, YAP1, YBX1, YBX3, YES1, YIPF3, YWHAB, YWHAE, YWHAQ, ZBTB20, ZBTB32, ZBTB7C, ZC2HC1A, ZCCHC24, ZDHHC6, ZDHHC9, ZFHX4, ZFP36L2, ZFPM2, ZFYVE28, ZMIZ1, ZNF423, ZNF462, ZNF521, ZNF618, ZNF703, ZNF704, ZNHIT3

Column: mmc2.xlsx-Cluster_16-Unnamed_1
Genes (378): ABTB3, ACAP1, ACTN1, ADA, ADAM33, ADAMTS10, ADARB1, ADCY7, ADD3, ADGRL3, ADSS2, AFF2, AGO2, AHI1, AMD1, AMMECR1, ANK3, ANKRD10, ANKRD17, ANKRD28, AP3S2, APBB1IP, ARHGAP10, ARHGAP15, ARHGAP29, ARHGAP6, ARHGEF12, ARHGEF3, ARHGEF9, ARID1B, ARID5B, ARL15, ASPH, ATAD2B, ATF3, ATP8A2, ATRX, BACH2, BATF, BCL2, BIRC6, BLK, BMP2K, BNIP3L, BRSK1, BTBD10, BTK, CA2, CALCA, CARD9, CARMIL1, CBFB, CBLB, CCDC88A, CCDC88C, CCND1, CCNL1, CCNY, CD3D, CD3E, CD44, CDC14A, CDK17, CDK19, CFLAR, CISH, CLIP4, CMIP, CNST, CPED1, CREB3L1, CRLF2, CSF2RA, CSNK1D, CTBP1, CTBP2, CYB5R4, DEF6, DGKZ, DIP2C, DNAJC1, DNAJC5, DOCK2, DPP10, DSE, EAF2, EDAR, EEIG1, EGR3, ELF1, ELMO1, EMB, EPC1, EPS8, ERG, ERN1, ESYT2, ETNK1, ETS1, EXOC3, EXOC4, EXT1, EXTL3, EZR, FAABTP, FAM107B, FAM117A, FAR1, FBRSL1, FGD3, FLI1, FNBP1, FNIP1, FOSL2, FOXP1, FRMD4B, FRYL, FYN, GAB1, GAB3, GALC, GALNT12, GATA2, GATM, GDPD5, GGA2, GLIPR2, GMDS, GNAI1, GNG2, GNPTAB, GPC1, GPR65, GPSM1, GRAP2, GRK2, GRK4, GRK5, GZF1, GZMA, HDC, HEG1, HERC2, HES4, HMBOX1, HOXA7, HS3ST1, HS6ST1, HSPA13, ID2, IKZF2, IKZF3, IL2RA, IL7R, INPP4A, INPP4B, INPP5A, IQGAP2, ITGA2B, ITGA4, ITGB3, ITPR1, ITPR2, JAK1, JAK2, JMJD1C, KAT6B, KCNK7, KCNQ1, KDM4C, KIAA1671, KIFBP, KLF6, KMT2C, KMT2E, LBH, LCP2, LDB1, LDB2, LIF, LPIN2, LRBA, LRRFIP1, MACF1, MADD, MAF, MAMLD1, MAN1A1, MARK3, MCL1, MCTP1, MCTP2, MCU, MED13L, METRNL, MICAL2, MICAL3, MLLT10, MOSPD2, MSH3, MT-CO2, MT-CYB, MT-ND1, MT-ND2, MT-ND3, MT-ND4, MT-ND5, MXRA8, MYC, MYCBP2, MYH9, NAP1L1, NAXD, NBAS, NCOA7, NDST2, NFATC2, NFATC3, NHSL2, NIBAN1, NOTCH2, NR3C2, NR4A3, NRP1, NRP2, NT5DC1, OSBPL3, PAPSS1, PARVB, PDE3A, PDE3B, PDE4D, PDE7B, PDE8A, PDLIM5, PDS5A, PDZD8, PELI3, PHACTR2, PIK3R6, PIP4K2A, PLAGL1, PLCB1, PLCG1, PLCL1, PLCL2, PLD1, PLEKHA5, PLVAP, POU2F1, PPP1R12A, PPP1R9A, PPP3CA, PRKCE, PRKCQ, PRKD1, PTPN2, PTPRC, PTPRE, PTPRF, QTMAN, RAB27A, RAB2A, RAI1, RALGAPA1, RAP1GAP2, RAPGEF2, RASA2, RASA3, RAVER2, RCAN1, RERE, RFX3, RIPOR2, RNF150, RPS6KA3, RUNX1, RUNX2, SAMSN1, SCAF8, SCD5, SCIN, SCLT1, SDK1, SEPTIN7, SEPTIN9, SERINC5, SIPA1L1, SLC16A3, SLC18A2, SLC24A2, SLC29A4, SLC2A14, SLC30A4, SLC35A1, SLC4A7, SLC7A5, SLC9A7, SLC9A9, SLK, SMARCA2, SMC4, SNRK, SNX20, SOS2, SPRED2, SPTBN1, SRGN, SRPK2, SSTR4, ST3GAL5, ST8SIA1, ST8SIA4, STAT4, STT3B, STXBP5, SUSD1, SVIL, SYTL2, SYTL3, TAGAP, TARP, TASOR, TBC1D30, TBC1D4, TBL1X, TEC, TESC, TET2, TEX2, TFDP1, TFPI, TGFBR2, TGFBR3, THSD7B, TIAM2, TM9SF2, TMEM41B, TMEM63A, TMTC4, TMX3, TNFRSF18, TNFRSF1B, TNFRSF25, TNIK, TNS1, TOP2B, TRAPPC9, TRPS1, TSPAN4, TTC28, TTC39C, UBR3, UBR5, UBXN2A, UCK1, UMAD1, UNC13D, USP24, UST, UTRN, UXS1, VAMP7, VAV3, VEGFC, VIPR1, VPS13B, VPS13D, VPS26A, WWOX, ZC3H12D, ZEB2, ZMIZ1, ZNF217, ZNF518B, ZNF521, ZNRF2, ZSWIM5

Column: mmc2.xlsx-Cluster_17-Unnamed_1
Genes (677): ABCC4, ABCC8, ABCC9, ABI2, ACBD7, ACSF2, ACSS3, ADAM23, ADAMTS1, ADAMTS3, ADAMTS9, ADCY6, ADGRA1, ADGRA3, ADGRG6, ADGRL2, ADNP, ADRA1B, AFAP1, AFAP1L2, AFDN, AGO1, AGRN, AKAP12, AKR1B10, AKT3, ALDH7A1, AMOT, ANGPT4, ANGPTL2, ANK2, ANKRD10, ANPEP, ANXA5, AP3S2, APBB2, APOA1, APP, ARHGAP21, ARHGAP42, ARHGAP5, ARHGEF10, ARHGEF28, ARL6, ASAP3, ASPH, ATN1, ATOH8, AUTS2, AXIN2, BACE2, BAMBI, BAZ2B, BCHE, BCL2, BEND5, BICC1, BIN1, BMI1, BMPER, BMPR1A, BMPR2, BNC2, BOC, BRD10, C14orf132, C1QTNF6, C1R, C1S, CACNA1C, CACNA2D1, CACNB2, CADM3, CADPS2, CALD1, CAMK2B, CAPN6, CARMIL1, CASTOR2, CAVIN1, CCBE1, CCDC50, CCDC85A, CCL21, CCN4, CCND1, CCND2, CCNJL, CD81, CDC42BPA, CDC42EP1, CDH11, CDH4, CDK14, CDK19, CDK6, CFD, CFL2, CHN2, CHRM4, CHST11, CHST15, CITED2, CKAP4, CLEC3B, CLIC4, CNIH4, CNN3, CNOT8, CNTFR, CNTNAP2, COBL, COL12A1, COL14A1, COL16A1, COL18A1, COL1A1, COL1A2, COL25A1, COL3A1, COL4A1, COL4A2, COL4A5, COL4A6, COL5A1, COL6A1, COL6A3, COLEC12, CPNE8, CPXM2, CREBL2, CREBRF, CRIM1, CRIP2, CSRP1, CTBP1, CTBP2, CTDSPL, CTNNA2, CTNNAL1, CTSK, CTTN, CUEDC1, CXCL12, CYGB, CYP2D6, DAAM2, DAB1, DACH1, DACH2, DACT1, DAG1, DCN, DENND2A, DENND2B, DES, DIP2C, DLC1, DLG2, DLG5, DLL1, DLL4, DMD, DNAJB4, DOCK1, DOK6, DPEP2, DPP6, DST, DTNA, ECRG4, EDN3, EDNRA, EDNRB, EEA1, EEF2K, EFEMP1, EFNA5, EFNB1, EGFL7, EGFR, EHBP1, EHD2, EML1, ENAH, ENOX1, ENPP2, EPAS1, EPB41L4B, EPHB3, ETS1, ETV1, EVI5, EYA2, EYA4, F10, FAM135A, FAM171A1, FARP1, FAT1, FBLN5, FBN1, FBXL7, FBXO32, FERMT2, FGF12, FGFR1, FGFRL1, FHL3, FHOD3, FIGN, FILIP1L, FKBP5, FLNB, FNBP1L, FNDC3A, FOXP2, FRA10AC1, FRMD4A, FRRS1L, FSHR, FSTL1, FSTL4, FUBP1, FZD1, GADD45A, GFRA1, GFRA4, GHR, GJA1, GLI2, GLI3, GLUL, GNAS, GOLIM4, GPC1, GPC4, GPC5, GPHN, GPR20, GPX3, GREB1L, GRID1, GRK5, GUCY1A1, GUCY1A2, GUCY1B1, GULP1, HDAC4, HDGFL3, HEPH, HERC2, HJURP, HLF, HMGA2, HOXB3, HOXB4, HOXB5, HPSE2, HS6ST1, HSPB1, HSPB8, HTRA3, IFITM5, IFT54, IFT57, IGF1, IGFBP4, IGFBP5, IGFBP7, IL17RC, IL1RAPL1, IP6K2, IQSEC1, IRS1, ISYNA1, ITGA1, ITGA3, ITGA8, ITGA9, ITIH5, JAM3, KALRN, KAT6B, KAZALD1, KAZN, KCNC1, KCND2, KCNJ8, KCNQ3, KHDRBS3, KIAA0513, KIF21A, KIRREL1, KLF12, KLHL29, LAMA4, LAMA5, LAMB1, LAMC1, LANCL1, LAPTM4B, LARGE1, LATS2, LBH, LCAT, LDB2, LDHB, LEPR, LEPROT, LGR5, LHFPL1, LHFPL5, LIFR, LIMA1, LIMS1, LMO4, LPAR1, LPP, LRP6, LRRC4C, LRRFIP1, LTO1, LUC7L3, LUM, MAF, MAFA, MAGI1, MAGI2, MAML2, MAP4K4, MAPK11, MAPK8IP3, MAPRE2, MATN2, MBNL2, MBOAT2, MBP, MCAM, MDK, MED13L, MEIS1, MEIS2, METTL25, MGAT3, MGP, MICALL2, MICU1, MICU3, MMP16, MMP17, MMP2, MND1, MOB3B, MPDZ, MPPED1, MPRIP, MT-ATP6, MT-CO2, MT-CO3, MT-CYB, MT-ND1, MT-ND2, MT-ND3, MT-ND4, MT-ND5, MT-ND6, MT4, MTSS2, MTUS1, MYH10, MYH11, MYH9, MYL9, MYLK, MYO10, MYO1B, NAALADL2, NAV2, NBEA, NBL1, NCK1, NCKAP1, NDST3, NELL2, NEO1, NFIA, NFIB, NFIC, NFIX, NGFR, NHS, NID1, NID2, NKD1, NKX2-3, NKX2-5, NOTCH1, NOVA1, NPAS2, NPNT, NR2C2, NR2F1, NR2F2, NRARP, NRIP1, NRP1, NRXN3, NSD2, NTM, NTNG1, NUBPL, NUCKS1, NXN, OAF, OAZ2, OGN, OLFML2B, OSBPL5, P2RX1, P2RY1, P3H2, PABIR3, PAICS, PALLD, PALM2AKAP2, PAMR1, PAPLN, PARD3, PARD3B, PARVA, PBX1, PBX3, PCDH15, PCDH18, PCDH7, PCDHGC3, PCGF3, PCM1, PDE10A, PDE3A, PDE5A, PDGFA, PDGFRA, PDLIM4, PDZRN3, PDZRN4, PEAK1, PELI3, PGM5, PHLDB2, PHOSPHO1, PIK3IP1, PITPNM2, PKD1, PKDCC, PKNOX1, PKP4, PLCB1, PLCG1, PLEKHG1, PLEKHG4, PLEKHH2, PLOD2, PLPP1, PLXDC2, PLXNA4, PLXNB2, PMEPA1, PMP22, PNISR, PNPLA3, POSTN, PPAT, PPFIBP1, PPIP5K2, PRDM11, PRDM16, PREX2, PRICKLE2, PRKCA, PRKCE, PRKG1, PROS1, PRRG1, PRXL2A, PSD3, PTN, PTPN3, PTPRD, PTPRF, PTPRG, PTPRK, PTPRM, PTPRS, PURG, PXDN, RAB12, RAB28, RAB30, RAI14, RAI2, RALGAPA1, RAPH1, RARB, RARRES2, RBFOX2, RBM10, RBM23, RBM3, RBMS1, RBMS3, RBPMS2, RCAN2, RCN1, RCN2, RECK, RERGL, REV3L, RGS5, RILPL1, RMND1, RNF150, RNPC3, ROBO1, ROBO2, ROCK2, RORA, RPRD1A, RSPO1, RSPO3, RUNX1T1, RXRA, SBSPON, SCRN1, SCUBE1, SDC2, SDC3, SEC24D, SEMA5A, SEMA5B, SEMA6A, SEMA6D, SENP6, SEPHS1, SEPTIN11, SEPTIN7, SEPTIN9, SERPINE2, SERPINH1, SETBP1, SGCB, SGCD, SH3BGRL, SH3GL3, SH3PXD2A, SH3RF1, SHISA2, SHISA9, SIRT1, SLC16A2, SLC22A3, SLC44A1, SLC48A1, SMAD6, SMARCA1, SNED1, SNX25, SOCS4, SORCS2, SOX11, SOX4, SOX5, SOX6, SPARC, SPATA13, SPECC1L, SPOCK1, SPRY2, SPTBN1, SRSF11, SRSF4, SRSF5, SSBP2, ST3GAL1, ST3GAL3, STAG1, STARD13, SVEP1, SWT1, SYBU, SYCP1, SYNE2, SYNPO2, SYT1, TACC2, TAMM41, TANC1, TBC1D4, TBX2, TBX3, TCF21, TCF7L2, TDO2, TEAD1, TEAD3, TENM2, TENM3, TEX9, TGFB3, TGFBR3, THSD7A, TIMP3, TIPE3, TJP1, TLX1, TMEM100, TMEM121, TMEM245, TMEM47, TMTC1, TMTC2, TNS1, TNS3, TPM1, TRABD2B, TRIB2, TRIM2, TRIM8, TRPC1, TRPC4, TSHZ1, TSHZ2, TSHZ3, TTC14, TTC17, TTC29, TULP4, TWSG1, UBE2E2, USP54, USP6NL, VAV2, VCAM1, VCL, VEGFA, VEGFC, VEZF1, VSTM4, VWC2L, VWCE, WDR89, WT1, WTAP, WWC3, XKR4, YAP1, YES1, YTHDC1, ZBTB20, ZBTB32, ZCCHC24, ZHX1, ZMIZ1, ZMYND11, ZNF385D, ZNF423, ZNF462, ZNF488, ZNF503, ZNF521, ZNF608, ZNF618, ZNHIT6, ZNRF1, ZRANB2, ZSWIM5
